Source: Rummagene, which extracts columns of genes from supplementary tables. Genes are given as human symbols even where the study used another organism, and not in the table's order.

Genes (73): TMEM74B, THY1, ID1, NR4A1, OLR1, F3, FGFR4, WIF1, HSPB6, PTGS2, HMGCR, PRKCZ, ETS2, CCR5, NPR1, ANXA3, CACNA1D, EMP1, SLC15A2, CLIC3, TPD52, ACKR3, NOTCH4, DLL4, PIN1, TRIB1, HES1, ACSL5, ID3, CSF3, SORBS1, SLCO2A1, MMP9, GADD45B, SOCS3, BTG2, RAMP3, TMPRSS2, CXCL2, BCL3, ITGA8, ADAMTS1, FOXA2, HPGD, ID4, MAOB, EGFR, NAMPT, BAG2, VEGFD, HBEGF, HEYL, JUND, FAF1, SERTAD1, TEK, RAB27B, CCL19, MAP2K5, LEPR, CAV2, AXL, MAP1LC3A, EZR, BTG3, NFKBIZ, DDR1, CD34, CDH5, CCL14, GATA2, KLF4, TIPARP
Column: Table_2.xlsx-Sheet1-Supplement_Table_2_The_73_differentially_expressed_genes_in_lung_sarcoidosis
Caption: In contrast, HBEGF and NAMPT were among the 73 DEGs in sarcoidosis lung granulomas (**Supplementary Table 2**)  The 73 differentially expressed genes in sarcoidosis lung granulomatous tissues compared to healthy lung tissue. Listed by p-value  Click here for additional data file

Paper: PMC9640603
